Source: Rummagene, which extracts columns of genes from supplementary tables. Genes are given as human symbols even where the study used another organism, and not in the table's order.

Genes (14): BEX1, CDH10, CSN2, FGF5, GAD2, HTN3, IGF2BP1, PRAC1, PRB3, PRH2, PRSS56, SPANXB1, SPATA31C2, TMEFF2
Column: Table_1.docx-0-Up-regulated_Gene
Caption: Click here for additional data file

Genes (19): CDSN, DEFB4A, GPR15LG, IVL, KRT14, KRT16, KRT17, KRT2, KRT5, KRT6A, KRT6B, KRT6C, LCE2C, LCE3D, LGALS7, SFN, SPRR1B, SPRR4, WFDC12
Column: Table_1.docx-0-Down-regulated_genes
Caption: Click here for additional data file

Paper: PMC8560968
